Source: Rummagene, which extracts columns of genes from supplementary tables. Genes are given as human symbols even where the study used another organism, and not in the table's order.

Genes (14): LRP4, JUNB, CNTN1, HBB, NTRK2, TAC1, UGT8, DDIT4, AXL, PDE4DIP, DUSP6, PRPS1, WSB1, PRKCI
Column: tp201515a.nxml--Gene_symbol
Caption: and control at the corrected significant threshold of (pfp ⩽0.05, P-value ⩽6 × 10−4, **Table 1**)  Table shows probe ID, gene title, gene symbol, FC (fold change), pfp (percentage of false positives) and P-value for probes significantly associated with MDDHBA1 /// HBA2HBBWSB1NTRK2PRKCICNTN1LRP4PDE4DIPJUNBAXLDDIT4UGT8PRPS1DUSP6TAC1

Paper: PMC4429169
